Paper: PMC9386150
Gene lists read by software from the paper's tables and supplementary files (Rummagene). Names were converted to human gene symbols, whatever the organism studied; row order is not kept.

Column: Table1.XLSX-Sheet1-B
Caption: Click here for additional data file
Genes (22): CD200, CD274, CD48, CD70, CD80, CD86, CTLA4, HAVCR2, HHLA2, ICOSLG, LGALS9, NECTIN2, PDCD1, PDCD1LG2, PVR, TIGIT, TNFRSF14, TNFSF18, TNFSF4, TNFSF9, VSIR, VTCN1
